Paper: PMC4451362
Gene lists read by software from the paper's tables and supplementary files (Rummagene). Names were converted to human gene symbols, whatever the organism studied; row order is not kept.

Column: fphys-06-00164.nxml--PRR
Genes (9): TLR1 TLR2 TLR3 TLR4 TLR5 TLR6 TLR7 TLR8 TLR9
